Source: Rummagene, which extracts columns of genes from supplementary tables. Genes are given as human symbols even where the study used another organism, and not in the table's order.

Genes (10): CD22, CD40, CD52, CD86, ENTPD1, FASLG, FCER2, MIF, SELPLG, THY1
Column: DataSheet1.pdf-3-ALCAM; DataSheet1.pdf-3-Unnamed_1

Paper: PMC12070193
